Paper: PMC13804160
Gene lists read by software from the paper's tables and supplementary files (Rummagene). Names were converted to human gene symbols, whatever the organism studied; row order is not kept.

Column: v1.xml-Table_1-Gene_Symbol
Genes (8): ABCG2, APEX1, CYP1B1, GLO1, GSK3B, MAOA, MPO, PIK3R1

Column: v1.xml-Table_1-Unnamed_1
Genes (8): ALK, ALOX12, CYP1A1, MYLK, PIK3CA, PNLIP, SNCA, TRPC5

Column: v1.xml-Table_1-Unnamed_2
Genes (8): ALOX15, BRAF, KDR, MAPT, PIK3CG, PTK2, SLCO2B1, SPHK1

Column: v1.xml-Table_1-Unnamed_3
Genes (8): AKR1B1, AXL, EGFR, INSR, MAPK8, MET, NOX4, XDH

Column: v1.xml-Table_1-Unnamed_4
Genes (7): CYP19A1, ELAVL1, MMP13, MMP2, NR1H3, SRC, SYK

Column: v1.xml-Table_1-Unnamed_5
Genes (7): ABCB1, ABCC1, ALOX5, DPP4, IGF1R, MMP9, PLK1

Column: v1.xml-Table_1-Unnamed_6
Genes (7): APP, CA9, CD38, CTNNB1, ENPP1, F2, MMP3

Column: v1.xml-Table_1-Unnamed_7
Genes (7): ACHE, AKT1, BACE1, CA2, CDK1, HDAC6, SIRT6

Column: v1.xml-Table_2-Gene_Symbol; v1.xml-Table_4-Target_Protein
Genes (19): ABCB1, ABCG2, AKT1, APP, BRAF, CDK1, CTNNB1, EGFR, GSK3B, HDAC6, IGF1R, KDR, MAPK8, MMP2, MMP9, PIK3CA, PTK2, SRC, SYK
